Gene lists read by software from the paper's tables and supplementary files (Rummagene). Names were converted to human gene symbols, whatever the organism studied; row order is not kept.

Genes (7): SLCO1B3 SLCO2B1 UGT1A1 CYP3A5 CYP2C9 CYP3A4 CYP2C19
Column: 18_2025_5996_MOESM1_ESM.pdf-2-Unnamed_0

Paper: PMC12804587
